Source: Rummagene, which extracts columns of genes from supplementary tables. Genes are given as human symbols even where the study used another organism, and not in the table's order.

Genes (6): ACTB, GNAS, GUSB, KRAS, MUC2, MUC5AC
Column: bjc201347a.nxml--Unnamed_0

Paper: PMC3590682
